Source: Rummagene, which extracts columns of genes from supplementary tables. Genes are given as human symbols even where the study used another organism, and not in the table's order.

Genes (7): IL27, IL6, IL15, IL22, IL10, IL17A, IL18
Column: cells-10-03492.nxml--Interleukin

Paper: PMC8700606
